Paper: PMC3773291
Gene lists read by software from the paper's tables and supplementary files (Rummagene). Names were converted to human gene symbols, whatever the organism studied; row order is not kept.

Column: v1.xml-Table_1-GENE
Genes (8): CD2AP EPHA1 BIN1 CR1 CD33 PICALM ABCA7 CLU

Column: v1.xml-Table_2-GENES
Genes (8): APOE PTGS1 SLC35F4 KCNIP4 PARD3B NMNAT3 HLA-DQA2 NPAS3
